Paper: PMC12727351
Source: Rummagene, which extracts columns of genes from supplementary tables. Genes are given as human symbols even where the study used another organism, and not in the table's order.

Column: medi-104-e46423.nxml-Table_2-Gene
Genes (7): SMARCA4 POLE TP53 CREBBP PIK3CA EGFR NF1
